Paper: PMC11059513 (part 2 of 2)
Source: Rummagene, which extracts columns of genes from supplementary tables. Genes are given as human symbols even where the study used another organism, and not in the table's order.

Column: mmc6.xlsx-136043UP-Supplementary_table6_List_of_genes_that_were_up-regulated_in_the_tumor_group_compared_with_the_normal_group; mmc6.xlsx-136043UP-Unnamed_7
Genes (1232): HILPDA DLX5 PLIN3 FUT8 CA13 TAGLN RAMP1 ALPK2 ACER3 EFHD1 POLM CRYM IGLL5 DCAF12 IFITM1 USH1G ETV4 VCY ANXA9 DCXR EFNB3 MAML1 PTGES ZDHHC9 PPM1J CIB4 GRAMD2B PREB TRPV4 BCAS4 SLC16A10 GRTP1 SELENOM VHLL CYP27B1 SDC1 ALX4 ARID1A ABCA13 OCIAD2 ENTPD6 NOP2 PRDX2 FCRL2 ONECUT1 GPR150 SBSN ADAM8 PYCR1 MRPL12 PLOD1 GRP LRRC56 FAM169A FCRLA HNF4G SYT3 CLRN3 BRI3BP PYROXD2 ESPL1 LRRC28 FOXC1 RPL39L LUZP2 LTC4S TAC4 SPINK1 MMP12 LRRC15 DAP ASPHD1 EME2 CAPN13 VGF COL8A2 TESC NUP210 FOXA1 TRIM29 IKBKG TAPBP HOXD3 ANKRD55 CST2 ERI3 SERF2 STEAP3 PDK1 CST1 AGR2 SLC6A7 GAPT TUBB3 HSF4 SLC25A42 KDELR3 TNRC18 TREM2 MESP1 GNA14 SLC1A5 GPT2 MT-CO1 AP3S2 IRF7 CRLF1 SRPK1 NPTX2 POLE2 GPR143 CCNE2 FAM199X ANTKMT SAMD1 LZTS3 DDX39B TPI1 ATP6V0B GPR88 SLC15A1 MIB2 ATAD5 GREB1 CREB3L4 SLC35A2 FGL1 NDUFS8 MAST2 RNF19B TRIM28 CCNO MAMDC4 CDKN3 ATP2A3 NPTX1 KREMEN2 MNX1 CD1A LIMK1 EDARADD COL1A1 RPL29 HOXB13 C1QTNF6 NARF APPL2 PHLDA2 HS1BP3 MOCOS SLC7A11 KHDC4 FIGNL2 SGPP2 TNFRSF9 FRK SLC30A1 ALDH18A1 ZNF280C CD7 COL9A3 TPSG1 ELL OVOL1 MEF2B MT-ATP6 KBTBD8 IL17RC TMEM86B LACTBL1 MAPT SCUBE3 COL11A1 NEK6 GMDS HAMP CASR RUNX1 ZNF174 CILP2 HABP2 MFSD6L ADORA3 TINAGL1 NRSN2 H4C6 B3GNT3 CDH3 PLEK2 SYVN1 HS3ST1 GAD1 RGL3 DUSP10 THBS4 LETM2 SLC39A11 PPIC RRBP1 PIGR IL22RA2 NRIP3 COL17A1 RIPK3 VIL1 TMPRSS4 HDGF GALNT7 TNFSF11 CDC45 CD24 ISYNA1 KRT81 NOXA1 NANOS3 GALNT14 ALDOA CCL3 ZDHHC13 CLCN7 CABYR KRT86 NFIX FAM193B SCGB3A1 RCN3 CIC PLIN5 SPAG4 LARGE2 CA10 PROC TJP3 TMEM165 BIK MAST1 SLC29A3 RABEP2 APOE BCKDK PRSS22 DNAH3 ZNF275 MRPS12 TEKT4 DEPTOR ORMDL3 OPLAH ACAP3 RRM2 GJB2 GPR68 LCE3D KATNIP SIGLEC12 ADCK5 YIF1A TP53INP1 GCAT RCCD1 DIRAS1 ICA1 PIDD1 MC1R CENPM UNCX CXCL13 ABCA12 CDH15 ENTPD7 SIX1 GPS1 CERS4 SULF1 FZD9 UNC93B1 CEACAM3 TRPM2 LSR DCAF4L2 ELF3 WEE1 KRT80 NELFB PNMA6A TSPAN8 KLHDC10 HDHD3 SLC25A35 SAR1B XBP1 RDH10 VWA1 TNFRSF21 POTEF CHPF P4HA1 RIPK4 NHSL3 ACOD1 SLC1A7 ENTPD8 TYMP UBE2G2 TMEM132E FUT3 SIT1 TSPAN1 NECTIN4 MAD2L2 ARL15 OR1S1 RGS14 MTA3 BZW2 PLEKHG7 MICALL2 MESP2 SERPINA6 RNLS TENM4 EPB41 EIF2AK1 PKM CTSD SBK1 SPINK2 E2F4 KCNK5 INHBB TMEM184A STXBP2 TMEM87B BACE2 LDOC1 HS6ST3 TMEM134 MUC4 PABPC1L CORO1A ELFN2 SLC6A6 METTL1 RAD9A COL9A2 SPTBN2 HGD LCE1C VCF2 PAIP2B NHS ADSS1 SOX2 TAS2R45 ODAD3 UNC5CL WDR38 KRT15 SMAP2 TMEM278 RUNX2 NSUN5 IL2RA PROM1 OGFR ALKBH7 ZNF687 CCNB2 CRCP TNC MUC1 RHCE WHRN B4GALT3 NFE2L3 NEXMIF PTPN23 MMP11 MIOX WDR86 PTPRH RHBG AEN PPP2R3B PC TROAP ZSCAN25 PLA2G4D ADGRG2 CIAO3 IFRD2 PABPC4 PPP1R1B SLC8A2 MT-CO2 IGSF9 SEC14L2 SLC4A11 SCAMP2 ASL INPP4A TSPAN10 LAD1 CXXC5 PRKCSH UBE2C YBX2 CCL20 MANEAL BICDL2 GRAMD1A RFX1 ADPRHL1 BCAS1 CAMK1 NOC2L SAA1 CLDN3 LPCAT2 ACP6 UGT8 NAALADL2 ADAMTS16 KCNK1 ABCG4 FCRL4 TUBGCP6 SPP1 MLXIPL POLRMT MYO7A ERV3-1 STK32A CCR7 F2RL1 SLC16A9 LGALS3BP KIFC1 TBC1D3G SLC41A2 PHKG2 CCL24 DPYSL4 MT1F IGLL1 IL37 DEPDC1B B3GAT1 BAIAP2L1 RTBDN SAA4 SEC24A CAPN1 SOX8 DIPK1A ZNF691 FBXO6 ARF3 ADAM28 CEACAM20 CD180 MTHFD2 MIA2 MTFP1 CEACAM6 NFKBIZ ENO1 PCGF3 JTB SNTB1 IPCEF1 RAB40C NIPAL1 ENGASE PPP1CA HS6ST2 TPD52L1 APEH LGALS4 CST3 MYOZ1 LPAR5 CDX2 FCGBP ASPNAT DCT TMEM63A CPNE4 GPRIN1 AP1S1 MX2 OSM KDELR2 ALDH1L1 CLDN1 LGALS9 SEC24D ZNF512B SLC35C1 SPINK13 CD207 STAP2 GPR108 DDR1 ERCC6L SPRR1B CAD SORD PLEKHN1 ADAMDEC1 ZBTB48 TST NLRP2 SLC2A10 RALGPS2 HNRNPH2 ATP6V0D2 PNMA5 CFB MND1 HNRNPH1 TIMP1 LCE1D PKIB RHBDF1 CPT1B SPATA20 USP21 ST6GALNAC1 TTC3 C2 PGM2L1 ADGRF1 TMEM217 DXO SDS SPTLC2 CAPN8 CR1 WNT4 GGCT NHLRC1 NMU OR7C2 CLIC6 JAG2 IDH2 ACY1 ONECUT2 AGK SPINK5 WFDC2 ZG16B BORCS5 ZNF253 TFF1 GSTA2 NAA40 CD79B TMEM132A IDH3G SGSM3 FCRL1 LRP10 ZNF217 S100P CDC25C CELSR3 HSD11B1L TP63 TLR6 HKDC1 NLRP7 COQ4 HSD17B14 KNG1 BMP1 CPA4 ALDOB CD79A S100A11 NOS1AP RMI2 ADAMTS7 SLC25A39 UTS2R FBXO32 ETNK2 PODNL1 MAGED4B CAPN12 UBE2D1 TEKT5 DUSP16 DSP CLDN10 IGSF8 QTGAL TRPM4 SERINC2 PPP1R14B STK32B TTC39A GPR160 FERMT1 SET PLPP2 CANT1 SSX3 ATP13A1 IGF2 DGKA DIP2A NT5E SMARCC1 MAF1 GDF15 SLC9A1 IER3 CYP2J2 RAD51AP2 POU3F2 TOP2A UHRF1 DNAJA3 CSNK1D CEACAM1 SPATA18 EIF5AL1 MAP2K2 ATP1A3 F12 SLC7A5 CDCA4 PIAS3 TRAFD1 MTFR1L ARMC9 TSHZ2 RNF183 SLC16A7 PSCA CTAGE4 KIF1A SMOX NXT2 GRHL1 ALB ALKAL1 EYA2 CLPTM1L LGR4 PITX1 SMR3A TFF3 SCG5 TECR IL4I1 SLC49A3 P4HTM NUAK2 GPR37 PLD3 C1QL2 UCP2 CAPNS2 TMEM201 RND1 PLTP APBB1 SNCB PCGF1 RHBDL2 PRICKLE3 ORM2 ABCA4 CDCA8 PITX2 LCN2 SIX4 IFITM3 MELK H2AC19 SLC28A2 DLX6 CCDC160 HYLS1 MLEC DENND2B ACSL6 GFPT1 CD46 BRSK1 PAFAH1B3 CCDC120 TFAP2D CLDN4 NPAS2 PLPP5 NECTIN1 EHF MAD1L1 RAB25 EXOC3L1 SLC44A4 XDH TM9SF3 MX1 GOLM1 HCN4 ATAD3B LTF HESX1 YPEL3 PDIA4 SYT7 SLX1A POLR2C IPO4 MRTFA XRCC4 CNKSR1 P2RX5 SLC50A1 PRR19 ST14 WNT3 PLN ACTL7A PRPS2 FBXO41 POLD2 IRF4 TMC4 SLC2A1 DGAT2 NADK2 TMEM61 RCC1 ASPM TLX2 FA2H EIF4EBP1 BAZ1A CREB3L1 H2BC5 SHF S100B TMEM63C RAD51B PADI1 LYPLA2 DCTPP1 ACTA1 HSD17B2 FGG C4B DERL3 TMEM238 IYD CNOT1 DPP3 EGF TRIM2 GLI4 ATL2 CYC1 SRPRA ANKRD22 PMM2 TUBB2B PARP10 HMGA1 AXIN1 STK39 HOXC9 FGF1 SLC30A3 JUP ZC3H12A RRAD TET1 CDC14C RAB11FIP4 SHBG PARP3 KCNK13 OTX1 FGF11 DPM2 IGFBP2 STRA6 SLC2A5 IFI44L RNF32 SELENON POR ASCC3 TMEM176B PON1 LDAF1 C1GALT1 ZBTB25 HMX1 FUT2 BSCL2 UBA1 FUCA1 HDAC9 GDF11 EDN2 KIF20A TOMM20L DNAAF5 TMEM69 CDCA3 WSCD2 CHCHD10 H4C11 CCDC124 DNAH2 ABCC3 NUP62CL CRABP1 UTS2 RAD54L ATCAY CUL7 BPIFB1 AGRN KRTAP19-8 ZNF513 SNED1 RAB42 VSTM2L STRBP METTL9 SPSB1 WNK2 HSH2D CEP170B ELL3 DLX3 STUB1 HACL2 STS HJURP RETNLB PPFIBP2 CLEC5A WDTC1 SALL4 SACK1D LITAF GFRA3 EMB GSDMC SPIB CALU ITSN2 CSTB DTX2 TXNDC5 MOV10 ANKRD34B NHERF1 MDK DNAAF2 PUDP HEPACAM2 COL10A1 SAMD4B PSAT1 PYGB ENC1 ARHGEF19 ENPP3 CAMK2B PBX4 CDC42EP4 TPBG TMEM156 PRSS2 TMPRSS2 SFXN2 BANF1 C2CD4A VMP1 TNS4 CD72 PLXNB3 AGT TRIM68 DPP10 HUS1B ZNF267 NINJ1 DNHD1 LCE1A COMP COL24A1 TBXT RBM42 CHST15 LRRN1 KRT24 GLIS3 DMRTA2 C2CD2 UNC13C ZNF787 COL5A1 SMPDL3B LMBRD2 TNFRSF6B BMP8A CP BLK ANKFN1 PNMA8A ACAN STX1A DNM2 ITGA11 KIF11 TUFM VTCN1 PDGFD SLC16A8 SLC33A2 OR5L2 GSTA5 AKT1 SYTL1 SRRM1 SLC37A1 PRRC1 PMEL SAA2 PRRT3 CCNK CD37 DNAJC11 SLC67A1 CCNA2 ODF2 DOK5 CCL3L3 RHBDF2 ARHGEF16 TTK MMP9 CHAC1 PSMC4 RNASE1 MAP1A PRKCD CCL19 OAT TMEM92 PLPP4 DDX11 GPX7 RGS17 SSR4 MKNK1 AP1M2 CPNE5 POU3F1 VPREB3 SIDT1 LCT HOXD1 MYO18A DTNB FLOT2 HSPB1 RNF208 BFSP2 ELOVL1 RNF175 MYEOV TRPT1 PPP5C BASP1 BET1 SLC35D1 SIPA1 ZNF90 CAMK1D TSC22D4 SLC25A1 LTK OVGP1 TUSC1 KLRG2 TFAP2C HDLBP OAZ3 RIPOR2 METTL25B TXNDC2 TM7SF2 MINAR1 SLC4A7 FAM13A PKP2 WNT5B SH3GL1 CCHCR1 DPEP3 HMGB3 LIF CKMT1A RELA NRXN3 KDM5B UAP1 FICD COL22A1 LRG1 RPL18A SLC39A10 SLC60A1 SYNDIG1 PLCXD1 E2F8 H2AC21 EPN3 LINGO3 FKBP11 SLC25A41 SLC25A40 KDELR1 TENT5C TAFA5 ITPKA CNFN PDXDC1 DNAH14 RPL28 ANG KIF2C NCAPD3 ZNF581 ADAMTS14 CEMIP LRRC61 RNF224 GABPB1 ACTR2 LINGO1 BTG3 ISG15 QTRT1 SCO2 TUBB8 PSD ASS1 ERN2 NOL6 KRT39 PLAC1 ANXA10 PPIF IDUA RAVER1 SYT12 SCUBE2 THBS2 FANK1 TOX3 AAAS NLN CARMIL3 KCNK12 ERO1A ZDHHC18 CEP55 ACVR1C STMN2 BPIFA1 PCBD1 MMP15 FURIN AGPAT3 EFNA4 TMC5 MUC21 GIGYF1 MOCS3 LRRC31 VKORC1L1 ZBED4 CEACAM5 DUS1L MST1R TAF4B DYTN IGFBP3 MEX3A TMED3 FBLIM1 ARHGAP11A RPRML PRDX4 MT-CYB C1QTNF4 DNM1 GREM1 MPC2 DQX1 AP1G2 HYAL3 AP1M1 ELAPOR1 CENPA ZBTB9 PEMT TRIM46 CXCL14 KCNQ3 SOX11 NUDT16L1 MGAT2 IDO1 LMF1 E2F5 SUSD5 ABHD14B ENTPD3 KRTAP2-4 NUDT14 ADRM1 AK8 GFUS MMP1 ITGB4 CIBAR2 SLC4A2 HAPLN3 CTNNB1 KLK10 FAM89B NPBWR1 ATP6V0A4 ORM1 FFAR2 NALF2 PTPRCAP ARHGDIB GNAO1 ZNF280B MMP13 AZGP1 MIPOL1 MT-CO3 GCGR SLC35F3 ARSL ACE2 CRABP2 GLDC MMP10 LMAN2 ORAI2 GINS1 CD1C UBN1 MAP3K13 SLC27A2 FMO1 EPS8 GJB1 TANC2 ANO9 NGEF TMEM91 KCTD5 CDKN1A HOXA9 METTL27 CDKN2A HYOU1 IL36G CHST6 ARFIP2 CCNE1 LY6E IKZF3 RRH MYBPC2 ZBTB18 JSRP1 MSI2 CEP85 MATCAP2 UGCG CYP1B1 RNF207 CATSPERB YIPF2 OR2C3 IGFL2 PGK1 KRTAP4-11 INPP5B CPNE7 STYK1 RAB26 ANLN ACER2 FBXO16 GAPDH MYMK PLXNB2 RHOV TMCO4 CEACAM7 COCH PTPRZ1 BMS1 ECE2 EXO1 HIF3A LEMD1 BCL11A STIL EEF1A2 RBM14 BAD HCN3

Column: mmc7.xlsx-Sheet1-Supplementary_table7_The_95_genes_are_from_the_research_by_Adrian_L_Harris_and_Francesca_M_Buffa_DOI_10_1158_0008-5472_CAN-06-3322
Genes (92): LRP2BP ANKRD9 BMS1 PDZD11 GSS HOMER1 MIF VEGFA MRPL14 SLC6A8 PGF PLEKHG3 PGK1 KCTD11 PYGL S100A3 PGAM1 PPM1J NUDT15 PVR BCAR1 CXCL8 IGF2BP2 PAWR ANGPTL4 VEZT TUBB2A CA12 TEAD4 SLCO1B3 CA9 NTMT1 SNX24 B4GALT2 CNIH4 SLC16A1 RNPS1 PTGFRN TPD52L2 TPI1 ECE2 PSMB7 TNS4 PPP4R1 DPM2 MRGBP AK3 MNAT1 TIMM23 RAN TRMT5 P4HA1 VAPB CDCA4 PSMA7 CLMB TFAP2C PSMD2 RNF24 HAUS2 GPN3 PPARD BNIP3 SLC2A1 PFKFB4 XPO5 LDLR TANC2 ZEB2 ADORA2B KRT17 NDRG1 EIF2S1 COL4A5 MTX1 CDC50B GMFB SLIRP CORO1C GAPDH NME1 HILPDA LDHA S100A10 ALDOA TPBG MRPS17 RUVBL2 ANLN SPTB HES2 PLAU

Column: mmc8.xlsx-Sheet1-Supplementary_table8_The_25_genes_are_from_the_research_by_Adrian_L_Harris_and_Francesca_M_Buffa_DOI_10_1158_0008-5472_CAN-06-3322
Genes (25): ANLN GNAI1 SACK1B PGK1 HILPDA DCBLD1 FOSL1 KCTD11 P4HA1 SLC2A1 ANGPTL4 SLC16A1 CA9 MRGBP VEGFA KRT17 BNC1 ENO1 ALDOA CDKN3 SDC1 PGAM1 TPI1 LDHA COL4A6

Column: mmc9.xlsx-MTFP1_CO-Supplementary_table_9_The_first_1000_coexpressed_genes_of_MTFP1_from_the_cBioPortal_database
Genes (969): SMG1 ARHGEF2 EMC8 GAPDH NPM3 SCO2 LYPLA1 MIF MRPL58 NDUFB1 PLEKHM3 UTRN WDR7 TXNL4B PCNT ZNF407 UQCR10 UBE2L3 GUK1 SLTM NUP214 RPS7 DNPH1 GIT2 AGPAT3 DMAC2L PHB2 ZCCHC17 DDT LGALS3 HAUS4 COX7B FBXW8 HILPDA GNPNAT1 NME1 RNASEK RGL1 SCAF11 OSER1 CGNL1 COX4I1 MRPS18A BCL2 INO80D PRORP DYNLL1 MRPS35 SWI5 RPL27 CTC1 UBE3B ZNF646 THOC5 SLC25A39 CYC1 SYNRG SAFB2 NDUFA6 ZKSCAN1 MED13L AFF4 EPB41L2 KMT2B TTLL3 TULP4 XYLT1 MRPS26 APEX1 RREB1 NISCH MAP2K7 TMEM14B CGRRF1 YDJC NAA38 NDUFB8 B4GALT7 TOMM6 SECISBP2L RRP9 SEC63 POLE2 POGZ SAMD9L BUD23 TRIM14 AURKAIP1 PRDM15 AUP1 MAPK8IP3 GMNN CHD6 RPS21 ARL2 RPL36AL SEC11A GEMIN2 NAA10 KDM3B SACK1F COMMD5 ARID4B KMT2C THRAP3 RASA1 GARRE1 SUGP2 HAX1 MTR NSMCE2 CHCHD5 ANKRD13A ZNF317 FBXO21 MRPS34 COX7A2L DAD1 QRICH1 RPL12 ACTR10 ADARB1 MASP2 PIKFYVE TRPT1 MRPL43 H2AC25 GCAT TMEM258 UXT ZNF805 KATNIP GCC2 ZCCHC9 SMARCA4 LSM2 MTX1 SENP6 MCAT AGO4 GALK1 RPS29 PEAK1 ATF7 CNIH1 OSTC ZNF548 MPG PAM16 SMIM12 GOLGB1 EIF4G3 RABGAP1 TIMM9 MDN1 DESI1 FUNDC2 SYNJ1 SART3 MTMR9 APRT ZNF773 TAB3 EIF3I HSD17B8 METTL2A ZC3H7A TET3 CCDC191 POLR2G MRPS28 CEP162 RFC2 CDKN3 SLC25A11 TRIP12 ATP5F1E GLRX3 RPSA LDHA SON AHCY SNAPC4 CWF19L1 SEMA4A BUD31 AFF1 DRG1 SCAF4 ZNF37A OFD1 ZNF45 GLRX5 CALCOCO1 EEF2K PSMB3 ATP5MK FOXO3B TACO1 NRIP2 GPATCH8 PCGF1 CLEC16A NUFIP2 DTD2 IKZF4 SRA1 MAST4 EVC COX16 COQ6 TBCA SNRPD2 RPL38 TRMT112 MPHOSPH6 CMC2 EFCAB11 SRL RTRAF IAH1 AAK1 PGK1 INTS13 YTHDC2 SOS1 PLXNB1 MYO9A IFI27L1 ZNF445 TYK2 SNU13 BCLAF1 GSKIP USP9X SP2 ZNF638 VKORC1 DNAH1 THAP11 MARCHF8 TMEM120A PODXL ZNF621 EMC6 CMC1 ACY1 SLC25A17 MYCBP2 ARPC3 MRPL21 NBPF11 MRPL52 NME2 MAPK12 MZT2A TRAPPC11 FNBP4 KMT2E NFIX USF3 ANAPC11 LACC1 MRPL55 NCOA2 LRR1 MDH2 BRD3 RPL29 SETD2 TPR ZNF763 COPS6 MYO9B CKLF HP1BP3 GSTZ1 CHD3 ADSL PSMC6 RPS8 LPIN1 TNRC6A RIF1 ZNF227 MKKS TAF1L MRPL17 CNIH4 PROSER1 H2AZ1 INPP4A BCL9 GINS2 PFDN5 ATP9B MSL2 MGA RPL32 C1QBP ZNF500 STK36 LSM3 CTU2 ZBTB43 SNX30 PHF12 HTRA2 PHF5A ZNF547 NR2C2 S100A6 SNRPB MRPS17 LAMTOR4 RTF1 MRPS23 WDR82 SNRNP25 MRPS33 SLC39A4 INO80 NKTR MAML1 ETV3 SYNE1 SETX NIP7 ZBTB39 SMARCA2 TMEM101 ECI1 SH2B3 KISS1R CTDSP2 RPS16 FKBP15 THOC7 DNAJC13 PDPK1 SUMF2 TMEM223 HIVEP2 DCXR PLOD2 DPY30 SNRPC NSD1 S100A13 KAT6B TXN2 TMEM14C MRPL1 SLC50A1 COX5B MRPS11 RNF169 PSMC1 CELF1 SSBP1 DOCK10 NBEAL2 SELENOK FAM3A PIGH DGCR6L RAPGEF2 AKNA OSGEP RANBP1 ZC3H11A PRDX5 ZC3HAV1 NPIPA1 SIVA1 EIF2S1 MACF1 PHRF1 CMBL ZC3H12B MRPL53 HERC1 CEP192 PRDM4 PARP14 PPP1CA ELOC PRDX4 HSD17B10 SPCS1 MTFR1 DHRS7 ZNF511 ENO1 MLLT1 ZNF814 GSTO1 NEU1 SMC5 EIF4EBP1 GATAD2B EXOC8 ZNF106 MDP1 RPL13 PMM1 TMX1 MED31 R3HDM2 DHX29 RNF38 WDR48 CRAMP1 TRMT5 LSM4 EMG1 MRPS18B PYCR3 STX17 TMEM267 GON4L JMJD1C RPL35 PARD3B VPS13C BAZ2B WDR81 RPL39 KANSL1 THAP7 MBD5 NELFE SRGAP2 CHD1 MVB12B APC EIF4A1 CCNQ DCLK2 ZNRD2 RPS14 NDUFA9 CCDC127 PPP4C ZNF490 POLR2F BOLA2 NOP10 NDUFA2 MIX23 NSRP1 MPI THOC2 STYXL1 ZNF234 TEX264 FBXW2 PBRM1 COA8 USP47 NEDD8 F12 EIF5AL1 TRAPPC10 MRPL51 ZMAT5 MRPS15 CENPS VPS13D SNRPG PSMB5 BLVRB H2AJ FBXW11 OGA CUL9 MYL6 NDUFB9 PCM1 CETN2 MRPL33 ZNHIT1 GIGYF2 PRR12 EZH1 FAU UQCRC1 ZMAT1 ZNF791 GCSH ORMDL2 WNT9B RPRD2 METTL5 TGOLN2 PREB HDHD5 PNISR PGF PGAM1 ENOPH1 IRGQ SLC38A6 ATP5MF DIP2A TGFBRAP1 JAK1 KMT2D KMT2A NUTF2 TOMM22 NOL3 KDELR3 ILF3 ALMS1 SELENOW LENG8 NTMT1 TMEM208 NTAQ1 POC1A ARID2 PDRG1 AMOTL1 DDX42 ATM ECHS1 SELENOH SDF2L1 NLGN3 REV3L TTC5 RBX1 FAM193A NCOR1 RPA3 EIF5A PSMD7 BANF1 TP53BP2 RAN HDDC3 USP54 NCOA1 FKBP3 ATXN7 NBPF10 WDR19 FLOT1 ZNF264 JPT1 ZNF112 GLRX2 PTS SYNPO2 TNKS GTF3A MLLT6 SLIRP FUOM POLE4 NDUFAF2 LAMTOR5 NPRL2 ACACB CFAP20 NGDN CDK19 SETD1B MZT2B ANKHD1 MTX3 E2F3 NT5C EPB41 AK4 SFXN4 TECTA USP34 PDZD11 EMC9 MRPL40 CCDC93 ATAD2B PCNX2 FNBP1 CASP8AP2 ARHGAP31 LAMTOR1 RBM33 H3C4 SMIM26 BTBD9 NENF NCOA6 USP20 ATRAID MRPL36 CHCHD1 ZNF609 PPP1R35 HIVEP1 HIPK2 CLASP1 POLD4 COPS3 UQCC3 TMEM141 OST4 RNF144A ATP5MJ NHP2 PRRC2C TUT4 DDX3X PTPRM NDUFC2 WAPL TRANK1 MRPL12 HPRT1 JAGN1 GON7 PRDM10 UQCC2 ARHGEF11 RPP25L KLF12 NOTCH2 NAXE MRPL14 PHF2 MRPL38 VPS39 HERC2 MRPL15 MMRN2 BCL7C MPST NFU1 ZNF462 SLC7A6OS KIDINS220 EGLN3 TMEM256 GPX1 MANF CIAPIN1 MRPS16 MRPL16 CHCHD10 TIAM1 RPS10 RUNX1 PPIL1 COPS9 DNAAF2 EEF1D ATP2B4 NDUFS8 ITPA BNIP1 DTYMK TRRAP EP400 ZC3H13 EBP MRPL48 CLIC1 MED12 COMTD1 SMDT1 DPY19L3 DDX46 HEG1 SAP30L EEF1B2 BNIP3 BOLA3 ZNF554 ARID1B ARHGEF18 MANBAL CBY1 SS18 ARPC4 ZBED3 ATG10 DIDO1 ZBTB24 ARHGEF12 TSC2 SP1 GOLGA3 ANKRD52 PRDX3 ECE2 ZNF410 RPS3A ATP6V1F ZNF587 ANKS1A CDK13 MRPL20 VPS25 CINP ZFC3H1 CDCA4 ARF5 AKAP11 INSR TIMM17B ROMO1 COA6 MON2 ZRSR2 MRPS7 TMEM42 ZNF275 ZNF618 RPL31 TIMM10 MYH3 RC3H1 TSHZ1 PLEKHG1 HSCB TUBA1C BPTF TSPYL4 KDM4A PCF11 BLTP1 TXNDC17 ZNF792 ZDHHC16 ERG28 MPHOSPH8 TNRC18 DYRK1A NUDT14 ZSCAN29 TUT7 NUDT22 PHPT1 CHCHD2 STAT2 ZNF304 HECA RBM6 FEM1A ATRX RRP7A TSC1 RALGPS1 ENY2 ZNF197 NDUFV2 TMEM230 FAAP20 RPS19BP1 EPC2 ARID1A BIRC6 NUMA1 SDHAF3 MPDZ RNF181 UQCRQ MAU2 SPEN CLIP1 MRPL27 DDTL FIS1 ELP6 ZNF593 MT1X LYSET ZFAND2A UBE2N LRCH1 NME6 SERF2 TBL2 OTUD4 NFIC MRPL13 MSRB1 HECTD4 PSMD9 MADD KCNE2 STOML2 CENPX MRTFB B9D1 MCRIP2 RBBP6 HMBS ATP5PD PSMA3 STK4 FRMD4A EXOSC1 IFT43 RHEB PPP1R14B MCM3AP RPUSD3 MED1 AHSA1 PARK7 PNP CEP350 RPS18 NOL12 PSMA7 ERO1A RNF44 ZNF366 PSMB6 GADD45GIP1 FYCO1 MIA3 BRD10 OXSM XRCC6 HSBP1 NDUFA12 CTDP1 CNTRL MTMR10 PHB1 POP7 PAN3 ACOT8 PUM1 MRPL57 PPA1 ATP5MG CCDC167 BICRAL EMC4 PRDM2 NDUFB2 DPCD MRPL11 ARID5B MNAT1 TBCEL HCFC1 NDUFS6 DOP1A MARF1 ADAR PIK3C2B NIPSNAP1 DERA VPS13B RPL26L1 TIMM8B TAF1 EXOSC4 IFRD2 PSMG3 CHMP4A CIAO2B SLC25A5 SMARCC2 PGAM4 BCLAF3 ZC3H4 SCAPER PBX1 DDX28 RAB5B SMARCC1 MAD2L2 SUCLG1 BOD1L1 POLR2C POLR2J EMC7 CTIF ITSN2 ZNF225 THAP3 COX8A ANKFY1 ASB2 PRELID1 ZNF236 HEATR5B UBN2 TNRC6C FMC1 PUSL1 COA4 NTHL1 CYRIB YIF1A PXMP2 ZNF224 NTPCR UQCC5 TMEM18 TCHP UTP4 MRTO4 GEMIN6 TASOR2 PSMA6 ZZEF1 IFT140 HIPK1 FOXO3 RPL8 CHAC2 ERH ITGB1BP1 CDH23 PHIP CHD2 ZBTB40 BAZ2A SRRM2 NDUFA1 LATS1 ZNF142 TOP2B DNTTIP1 CISD2 SPTAN1 POLR2A USP24 SCAF8 PFKFB4 ZNF776 CENPM ZBTB34 RPS3 ASH1L TPI1 UBL4A TRAPPC2L UFD1 PIP5K1C HS1BP3 PLCD4 EPG5 BRWD1 NDUFB11 NXT1 SDHB ZCCHC2 COX6A1 RPSA2 HMG20A CREBBP ZNF221 TMA7 TMEM179B TMEM9 TRMU ISCA2 ZKSCAN8 HNRNPC LRRK1

Column: mmc10.xlsx-coexpression-Supplementary_table_10_The_first_1000_coexpressed_genes_of_MTFP1_from_the_Coxpresdb_database
Genes (947): RNF145 HMGXB3 AGTRAP VLDLR SLC17A9 MT2A APBA3 HMGCL COA4 GEMIN7 METTL21A APRT TXNL4A N4BP3 ALDH1B1 HACL2 ATAD3A TMEM256 PAICS ALKBH7 POLD1 POLR3D SELENOI TRIB3 PPIF NUDT22 KCNN1 GMPPB BEND3 CCDC134 FMC1 PEMT SLC32A1 PRXL2B SMPD2 MRPL52 DUSP9 PAXX LARS2 PYCR1 NCLN TXN2 DDX41 TMEM223 SLC16A10 MRPL15 CD70 C15orf61 GGCT ARHGEF16 PANK4 CISD2 MFSD12 SELENOS FBXL8 APOO FBXO42 SLC45A3 AGPAT5 HSD17B8 WWC1 B3GNT4 NAMPT CDC45 MT3 MRPS2 HOMER1 GPI BIK PPP1R3G COX4I1 AURKB ECI1 LOC102724023 TRMT61A SAMM50 CENPV UQCRFS1 SNRPA1 FABP5 C2orf72 IFI27L1 GPR146 NGLY1 APLN PUS7 SLC25A19 TACO1 SLC6A8 FAM13A MZT2A MPST NDUFAF4 TRAF2 TERT USP37 TBL2 PRORP SLC39A1 ABHD14A SLC29A1 PIH1D1 WRAP53 LSM7 POLR2H FBL RASIP1 ALG5 PUSL1 TRAPPC2L HPS4 RCC1L CYC1 MIEF1 SPR ALDOC PICK1 AIFM2 CDK2AP2 PFKFB4 FKBP11 HSPD1 TMEM161A MTLN DDX18 PDGFB PREB MPDU1 ZNRF3 PRR7 PPP1R3B NAT10 FASN ARG2 SHMT2 PDE9A TAGLN2 TMUB1 CCDC51 TGIF2 COMMD4 TIMM17B IPMK RANGAP1 ADM NOC4L STC1 YEATS2 IDH2 ALG3 HAUS8 LOC112694756 ATAD3B EIF4EBP1 HSD17B7 PIAS2 GNB1L VDAC2 SGSM3 IRAK1 CYSTM1 SREBF1 PIF1 DESI1 RTCB WDR55 WDR45B PIM2 BNIP1 TAB1 GBE1 ZC3HAV1L RPS19BP1 C1orf159 DARS1 DRG1 MPP2 MMS19 FNDC3B TNFAIP3 PISD TIMM13 NT5C MRPL40 SPAG4 GTPBP6 MRPL36 NUDT8 MICOS13 NFKBIE ENTPD6 COQ9 DNPEP TRPT1 MED9 PPCDC MECR ARLN TARBP2 TMEM11 PINX1 CLN6 POLR1E TMC6 TIMM9 TSEN54 L2HGDH CFAP96 ERO1A GPT2 TMEM53 BOLA3 FAM216A SLC29A2 PPP1R14B PQBP1 IMMT SEC11C TSPO NOP16 NOL3 MRPL12 ACO2 BOD1 HPRT1 ZNF584 P4HA2 MCAT BCKDHA LRRC61 ANKRD54 MRM1 SLC25A15 UQCC2 PER1 SMIM20 EIF2B5 CLUH ABT1 SMIM12 XRCC3 PFKFB3 SNU13 CIB1 DNAJB9 DNPH1 DUS3L PGP FOSL2 PHB1 MAD2L2 AK2 ZNF576 RLF ATP5MC3 MARCHF9 FBXW9 DUSP2 IL27RA PRDX4 BCL2 SCD MAFF COA1 PPAT MMACHC EMD METTL23 RNMT SPRYD4 UQCC4 L3MBTL2 GYS1 RGS16 ANTKMT SLC25A10 ADPRS ALG12 GADD45GIP1 LAGE3 MRPL38 TMED9 NAGS EEFSEC ANKZF1 SERGEF FBXO41 MNMIP1 AFG3L2 DGCR6L TMEM51 ZNF511 TIMM50 GGA2 PLOD2 RNF126 ARFGAP3 POLR3H PIM3 EDARADD SRRD POLRMT SIGIRR MRPL41 SCARB1 MRPL1 MRTO4 PIGA ZNF331 MRPL2 MVD OXNAD1 PPFIA4 SREBF2 RIMKLA VEGFB RASSF7 FASTKD1 AURKAIP1 BNIP3L CABIN1 DDIT4 NLE1 METTL17 SLX9 ESRRA MRPS5 ALKBH4 SLC2A11 MRPS18B DPYSL4 COXFA4L2 SLC16A3 ENDOG TSR1 HAUS7 QPCTL MRPS30 CISD3 TPI1 URM1 ENOSF1 NDUFS8 PRADC1 NDUFA6 IBA57 FARSA HES1 TMEM9 RANGRF HYAL3 PMM2 B9D1 SFXN4 TIMM8A LSM2 PRR5 AHCY SLC25A17 NRL EPOR CRKL TOE1 APEX2 DDTL BLOC1S4 PAGR1 CHCHD10 SLC25A39 MRPL21 NFKB2 TUFM MRPS25 CLPP SLC16A1 REXO4 CXCR4 CASTOR1 RPUSD2 MAP3K15 GRWD1 EEF1AKMT3 TMEM101 CDT1 MRPS26 ANKRD9 NUP58 DCXR FAM174C TEAD4 ZBED4 SLC2A4 TFB1M UPP1 GMPPA NME1 TPD52 MRGBP DLK2 RSAD1 COX5A PTDSS2 SNTA1 PSMB5 AK4 CCDC167 UQCR10 AARS2 NTHL1 AEN WDR54 BORCS6 PDK3 RNF181 CIART CA2 MRPS18A HDHD5 PKMYT1 HSPA9 CD320 IPO4 NOL12 OGFOD3 CMC4 PKN3 PLEKHA8 MTG1 WDR89 DBF4 MRPL27 B9D2 FZD3 PRELID2 CBY1 SMYD5 PRR5L CDCA4 TBC1D10A CMC1 MRPS12 BCL2L12 DHCR7 POFUT4 TPST2 SLC38A5 NFKBIB WARS2 TMEM141 RPS6KA1 FLT4 UBL4A PNPLA3 SLC25A22 SLC25A4 ADSL EPOP DPCD CYCS STC2 GTSE1 PNCK YDJC PALD1 ABCB7 CTU2 NRM CCDC28B HSPE1 DLAT ENO1 RPL3 MATK WDR74 PITPNC1 MRPS34 SLC19A1 VARS2 TRIM65 PASK CNOT6L CD300A ORAI1 AIFM1 NRN1 FXN GMNN RBM38 NXPH4 ARMC6 TMEM74B RAB3A NUS1 RASD2 CARD10 ZDBF2 RRP1 SINHCAF CSKMT MFSD2A BRWD3 THAP4 CCDC22 ATP6V0B GNL3 HIGD2A ISOC2 ATP5PO TIMCC DPM3 ENO2 TK1 POP7 LYPLA2 FASTKD4 XPNPEP1 MPI RNF121 CRELD2 PET117 MRRF ANKRD39 MLLT3 JMJD6 NUDT15 SMCO4 GOT1 BID SMDT1 EMG1 RELT MZT1 MMAB RHPN2 CFAP410 DCTPP1 TIMM44 PARVB PDXP LOC107985567 SLC29A4 LSM11 RAD54L MYDGF NDUFB8 SMARCB1 KDM3A SLC33A2 RNF5 MRPL55 TMEM45A NDUFS3 SLC7A1 TMEM102 MAMDC4 RCCD1 MIX23 ZNF48 UBE3D ZBTB25 CYP27B1 PRSS53 RASSF1 EEF1AKMT4 SDF2L1 CA9 EFNA4 BOLA1 MIF PHF5A GUCD1 HK2 ISG20 TMEM134 RAI1 EXOSC7 SAP30 DNAJA3 MT1F TMEM208 SRA1 TOMM22 PYCR3 SLC2A3 NCKIPSD UFSP2 RHEBL1 FTSJ1 LRR1 SLC39A8 MYEOV ASPHD2 TEDC2 CENPX NOB1 C6orf136 GRPEL1 MRPL11 MRPS17 POLR1H MRPL54 FEN1 MAP2K1 ARRDC2 ISCA2 SLC25A11 CIAO2A METTL1 FKBPL ZNF581 LSM4 THAP11 TOMM40L LONP1 MRPL14 GLYCTK PNP SIVA1 C22orf39 ENO3 TXNDC11 TMEM201 HES6 EMC9 N4BP2 CCDC107 SLC25A26 PDSS1 SNAPC1 PHPT1 BOP1 PDRG1 RORA EXOSC4 UBE2S LAMTOR4 ZNF654 ZNF593 TOM1 IMP4 CLPB BAK1 UQCRC1 PATZ1 TIMM22 AKR1A1 B3GAT3 UQCC3 SPHK1 DPH2 PAFAH1B3 MRPL34 MAP3K9 PSMG3 NARF RUNX3 RAB20 RHOF EGLN1 C1QBP NAT14 PRICKLE3 RCE1 CACNA1I SNRNP25 DERL3 ZNF395 GCAT EFNA1 ACOT2 CCNB1IP1 RDH11 FUOM UBIAD1 IVNS1ABP TLCD1 THEM6 ADA APOC1 PDHA1 ZNF672 CHCHD4 TFR2 SNRPB NCBP2AS2 MFHAS1 UBE2O ABCB6 CSRP2 TMEM107 SLC7A5 SLC25A5 NIM1K TIFA YARS1 ZNF292 NDUFAF8 COMTD1 SLC26A6 PPARGC1B EHD4 CORO7 SFI1 AKAP1 PKM OGDHL TRAP1 TNIP1 TRAF4 RNF215 NUDT16L1 MAPK7 STOML2 GUK1 EEF2KMT MPV17L2 NDC1 GSTZ1 CDK18 TIMM10 SNX25 GTF2H4 PTGES2 ABHD14B SYNGR3 DEAF1 POC1A SLC67A2 NCAPH2 POLR3K VEGFA BEND5 ATP5ME ARID5A ISOC1 RPAP1 PREP THAP7 DHRS13 ECSIT NPM3 NRTN DDX50 CHCHD6 SEC14L2 NUBP2 SSR4 ISCA1 EIF5A MUTYH GALE ELP5 JOSD1 EBP DHODH MT1X INSIG1 MRPS28 NEIL2 CDK4 TCF20 RAB17 CIAPIN1 XRCC6 RAPGEF6 CPOX TRMT2A NOCT LIF OXLD1 IGFBP2 WNT10A RRP9 ANKRD37 TTLL12 NXT1 ATP5MC2 EOLA1 CCDC163 TIMM21 SLC52A2 ST6GALNAC4 RRP8 SPATA24 MIMS1 ELP6 NDUFS7 AKR7A2 SLC35F2 POLD2 WDR18 LPCAT1 SDHAF1 PFKP VDAC1 ACOT4 SFXN1 ISM2 ZMAT5 ANGPTL4 METTL26 POLR2F TBC1D22A SH3TC1 PLIN2 CLYBL R3HCC1 TRAPPC6A NUDT1 THOP1 PGAM1 ITPRIPL1 HSPA13 TNFSF9 SSNA1 CAAP1 NR2C2AP IFRD2 EIF3D ELOVL6 SLC5A6 C16orf95 WDR4 SLC39A14 TLCD3A PEX26 PACSIN2 RHBDD3 ALKBH5 DNAJC11 B4GALT2 NANS TMEM205 MLST8 PDK1 RPP25 MCRIP2 EARS2 SF3B5 ADISSP TEDC1 BHLHA15 EXOSC5 NTMT1 LDHA XBP1 SEC61G RRP7A PGK1 PGM1 RRAGD EFNA3 MRPL17 RPUSD1 TSKU MVK RCC1 SLCO4A1 GNPNAT1 FAM162A RAB33A WNK3 SSR3 SLC37A4 TMED1 UAP1L1 HDDC3 SLC25A1 GTPBP3 PPAN RAC3 BHLHE40 PITPNB SLC2A1 TRABD RPP25L GMDS PLOD1 TOMM40 MRPL10 TXNDC17 MANF NUDT14 PPP1R16A INSIG2 B4GALT7 SLC25A33 MRM3 CHCHD3 VGLL4 FBXL15 RNF113A SHMT1 DUSP4 SERTAD1 THOC6 PFAS VKORC1 DTYMK INHBE GAPDH NDRG1 HILPDA ZBTB10 SLC35E4 P4HA1 TNFRSF12A BCKDK NDUFV2 F12 GALNT18 EGLN3 RHBDF2 TRMU PRMT1 IMP3 SNCB ENOPH1 GCHFR DUSP3 RECQL4 PES1 HSPBP1 DDX28 FGF11 TMEM170A TFRC PTMA TCOF1 GFER PTPRN OXSM KDM4C SRPRB NUDT18 COX10 PAQR4 ATP5MC1 FOXRED1 COQ3 MARS2 PPTC7 PFKL MRPS7 SELENOM BNIP3 CIAO3

Column: mmc11.xlsx-186交集-Supplementary_table11_186_coexpressed_genes_of_MTFP1
Genes (185): F12 PHF5A PHPT1 TMEM208 TPI1 RPS19BP1 RRP7A HSD17B8 PPP1R14B MRPS34 XRCC6 CYC1 MRPL40 POP7 SLC25A17 TIMM17B LSM4 AHCY UBL4A DCXR ENO1 PFKFB4 TMEM9 ENOPH1 APRT DNPH1 PLOD2 PHB1 PRORP MRPL12 COA4 ZNF593 MRTO4 PUSL1 NOL12 RNF181 MT1X SRA1 MPST DESI1 TXNDC17 CCDC167 HDDC3 TOMM22 SLC25A39 MRPL52 FMC1 EBP DDTL SNRNP25 IFI27L1 SDF2L1 EGLN3 UQCRC1 CDCA4 PSMB5 CTU2 PGAM1 LRR1 BNIP1 CHCHD10 SLC25A11 TBL2 LAMTOR4 IFRD2 B9D1 NUDT22 TMEM101 CIAPIN1 MAD2L2 GSTZ1 MCAT YDJC MRPS18A THAP7 MRPS7 ERO1A UQCR10 AURKAIP1 NXT1 THAP11 TMEM141 MRPL17 RPP25L DDX28 HILPDA MRPL1 MRPS26 ELP6 ECI1 BOLA3 LDHA POLR2F ZMAT5 TXN2 MCRIP2 MRPL21 BCL2 TIMM10 MRPS28 CENPX TRMU ZNF511 MPI DPCD SIVA1 FUOM TRPT1 MRPL55 MRPS17 C1QBP TIMM9 MIF NT5C B4GALT7 MRPL36 GADD45GIP1 TMEM256 NTHL1 SMDT1 TMEM223 MRPL15 CISD2 SMIM12 NME1 NDUFA6 PSMG3 MZT2A VKORC1 ISCA2 TRAPPC2L EMC9 STOML2 HPRT1 TACO1 AK4 UQCC3 SFXN4 NDUFB8 SNRPB MRPL27 NUDT14 EMG1 DGCR6L EIF5A SNU13 DRG1 CBY1 GAPDH MRPL11 NPM3 NDUFV2 POC1A PREB HDHD5 EXOSC4 RRP9 NTMT1 MRPL38 OXSM GMNN PGK1 CMC1 EIF4EBP1 NDUFS8 NOL3 PYCR3 UQCC2 BNIP3 GCAT DTYMK MRPL14 COX4I1 MIX23 GNPNAT1 MANF PNP LSM2 PRDX4 PDRG1 ADSL COMTD1 SLC25A5 MRPS18B GUK1
